Paper: PMC12332260
Source: Rummagene, which extracts columns of genes from supplementary tables. Genes are given as human symbols even where the study used another organism, and not in the table's order.

Column: bmr.0237.f1.docx-0-Primers_Name
Genes (14): BAX, BRD4, GAPDH, GLI1, GLI2, MMP2, MYC, MYCN, NANOG, POU5F1, PROM1, PTCH1, SHH, SOX2
